Paper: PMC2700213
Source: Rummagene, which extracts columns of genes from supplementary tables. Genes are given as human symbols even where the study used another organism, and not in the table's order.

Column: v1.xml-Table_2-Gene
Genes (8): SLC24A5, OCA2, ASIP, SLC45A2, TYR, ATRN, POMC, TYRP1
